Gene lists read by software from the paper's tables and supplementary files (Rummagene). Names were converted to human gene symbols, whatever the organism studied; row order is not kept.

Genes (20): ACTA1, GAPDH, GCGR, IGF1, IGF2, IGFBP2, IGFBP3, MLF2, RPL32, RPL41, RPS15, SLC2A3, SLC2A8, SLC38A2, SLC38A3, SLC38A4, SLC7A1, SLC7A5, SLC7A8, VEGFA
Column: v1.xml-Table_2-Gene

Genes (14): GCGR, IGF1, IGF2, IGFBP2, IGFBP3, SLC2A3, SLC2A8, SLC38A2, SLC38A3, SLC38A4, SLC7A1, SLC7A5, SLC7A8, VEGFA
Column: v1.xml-Table_5-Unnamed_0

Paper: PMC8249343
